Paper: PMC12657952
Source: Rummagene, which extracts columns of genes from supplementary tables. Genes are given as human symbols even where the study used another organism, and not in the table's order.

Column: 41598_2025_26183_MOESM1_ESM.pdf-0-Biomarker
Genes (33): ADA, ARTN, CCL2, CCL20, CCL25, CCL7, CD274, CD40, CST5, CXCL1, CXCL6, CXCL8, FGF21, FGF23, FGF5, HGF, IL10, IL15RA, IL17A, IL17C, IL20, IL20RA, IL24, IL6, KITLG, LIF, LTA, MMP1, SIRT2, SLAMF1, STAMBP, TNFRSF9, VEGFA

Column: 41598_2025_26183_MOESM1_ESM.pdf-1-Biomarker
Genes (38): ADA, ARTN, AXIN1, CCL11, CCL19, CCL2, CCL23, CCL25, CCL28, CCL7, CD274, CD40, CST5, CXCL1, CXCL6, CXCL8, FGF23, FGF5, GDNF, HGF, IL10RA, IL10RB, IL15RA, IL17A, IL17C, IL18R1, IL20, IL20RA, IL24, IL6, MMP10, NRTN, SIRT2, SLAMF1, STAMBP, TNFRSF11B, TNFRSF9, VEGFA

Column: 41598_2025_26183_MOESM1_ESM.pdf-2-CCL20
Genes (33): CASP8, CCL3, CCL4, CD244, CD5, CD6, CD8A, CDCP1, CSF1, CX3CL1, CXCL10, CXCL11, CXCL5, CXCL9, DNER, FGF19, FGF21, IL10, IL12B, IL18, IL7, KITLG, LIF, LIFR, LTA, MMP1, S100A12, SULT1A1, TNF, TNFSF10, TNFSF11, TNFSF12, TNFSF14

Column: 41598_2025_26183_MOESM1_ESM.pdf-3-Unnamed_0
Genes (32): ADA, ARTN, CCL2, CCL20, CCL25, CCL28, CCL3, CCL7, CD274, CD40, CST5, CXCL1, CXCL6, CXCL8, FGF21, FGF23, FGF5, HGF, IL10, IL15RA, IL17A, IL17C, IL20RA, IL24, IL6, LIF, LTA, MMP10, SIRT2, STAMBP, TNFRSF9, VEGFA

Column: 41598_2025_26183_MOESM1_ESM.pdf-4-OPG
Genes (30): AXIN1, CASP8, CCL11, CCL19, CCL23, CCL4, CD6, CD8A, CDCP1, CX3CL1, CXCL11, CXCL9, DNER, FGF19, GDNF, IL10RA, IL10RB, IL12B, IL18, IL18R1, IL20, KITLG, MMP1, NRTN, S100A12, SLAMF1, SULT1A1, TNF, TNFSF10, TNFSF11

Column: 41598_2025_26183_MOESM1_ESM.pdf-5-TNFSF14
Genes (8): CD244, CD5, CSF1, CXCL10, CXCL5, IL7, LIFR, TNFSF12
